Paper: PMC8051523
Source: Rummagene, which extracts columns of genes from supplementary tables. Genes are given as human symbols even where the study used another organism, and not in the table's order.

Column: 9987819.f3.docx-0-Covariate
Caption: Table S3: regression coefficients of the gene-based clinical-molecular integrated prognostic model  Click here for additional data file
Genes (16): CHST11 CSGALNACT1 CHST12 B4GALT6 XYLT1 CHSY1 CHST3 DSE CSGALNACT2 B3GAT3 CHST15 CHPF B3GNT8 CHST14 CHPF2 XYLT2
